Gene lists read by software from the paper's tables and supplementary files (Rummagene). Names were converted to human gene symbols, whatever the organism studied; row order is not kept.

Genes (64): LRP3, HDAC3, FBLN1, NLGN2, CCBE1, CEP72, ADAMTS18, RHEX, MORC3, LRRC10, BTBD2, PDE3B, CDCA2, GC, QTGAL, ANPEP, DAP, CIDEA, SH3RF1, TOPBP1, PCDHB3, MEX3D, MRM2, UBL3, GPR139, SEMA5A, FCHSD1, C11orf87, PHTF1, GRIPAP1, SLCO6A1, PLA2G4A, SPTBN2, STYXL1, ZBTB5, DDX19A, KIF17, C2CD4B, MMP25, LETM2, TRIOBP, CCT5, MECP2, PLCD4, AMPH, TSKU, ANKMY1, PHF14, VIL1, FBXW5, DUSP12, ACOX2, ANKS1B, ZNF592, KALRN, MED20, COL8A1, ANKIB1, MYH14, DCAF1, TAAR1, RIMS4, CCDC60, BCKDHA
Column: 41525_2018_75_MOESM1_ESM.xlsx-S2Table-Gene
Caption: cohort of 36 individuals with autism born between 1985 and 1994 (Fig. 1 and **S1 Fig**)  Supplementary Tables

Genes (9): COL9A2, MYO19, CCDC18, B4GALNT4, RNF181, CAVIN2, KIF1B, ZC3H6, FOXD3
Column: 41525_2018_75_MOESM1_ESM.xlsx-S4Table-GENE
Caption: cohort of 36 individuals with autism born between 1985 and 1994 (Fig. 1 and **S1 Fig**)  Supplementary Tables

Genes (5): FOXD3, GTPBP1, RNF181, CAVIN2, KIF1B
Column: 41525_2018_75_MOESM1_ESM.xlsx-S5Table-GENE
Caption: cohort of 36 individuals with autism born between 1985 and 1994 (Fig. 1 and **S1 Fig**)  Supplementary Tables

Genes (306): TOR1AIP1, DHRS9, KIRREL2, SOAT2, HLA-C, FIGLA, CRTAC1, CCDC154, PKHD1L1, ANKMY1, ANKRD36C, ACOT11, SLC22A24, MATN2, MUC7, HBM, GPR108, PHKA2, KYAT3, PSMD13, CEP89, MACO1, HSD17B4, PREX2, P2RX7, CCDC178, EIF4ENIF1, GGCX, EPB41L4A, ESPL1, CASP12, NCAPH2, TRIM67, C19orf25, ALG10, MTCL1, FBN3, MED16, BEND6, SH2B2, NOSIP, MYO15A, NIPAL2, PDYN, AURKC, XIRP2, MMP10, MT1G, MYH7B, ZNF780B, ZNF544, CR1, FREM1, ADCK2, IRAG1, CAPN12, PNLIPRP1, DHRS7, MIER3, LRRC9, WDR27, TMEM209, SCNN1A, PLAAT1, RAD51AP1, ADGRB2, MYO1A, BIRC5, LYG1, EXO1, ASPSCR1, C9orf43, CD177, CDHR3, CCT6B, PIGN, CGREF1, PIWIL1, FAM186A, PARVA, KLK12, MMP1, C4orf50, MOK, CCDC32, OAS1, CRLF2, VKORC1, EFCAB13, GCSAML, DECR1, ASPG, LPAR1, FCN3, LMNTD1, BRK1, SARAF, OS9, TMPRSS9, HLA-DQB1, CRYBA4, ADGRD2, HINT1, MTMR6, LTK, NEIL1, TSPO2, CDKL1, CDH26, GSTM4, PTBP2, ZNF676, FCGR2C, COL1A1, CEACAM7, C1orf105, MS4A14, SLC17A2, PRSS3, ASCC1, TTN, BPIFB3, DYNLT5, THSD7B, METRN, PAH, MRPL52, SYNE4, USO1, CTNNBL1, F2, CIMIP2A, DEMA1, ACOX2, LAMC3, PARP14, DEUP1, ERICH6, AFMID, PRSS1, DPP4, TEAD2, CCDC7, EXOSC9, GOT1, CREB3L1, KLK14, ABCB5, LTC4S, PLEKHJ1, AGXT2, ARHGAP6, ELOVL5, CYP39A1, CCSER1, CLEC1A, NPHP4, SH3YL1, IL36B, DSC3, GSTT2, KIAA0753, ALPP, CFLAR, MFF, ASMT, CATSPER2, APOL4, ANKRD33, SLC22A25, ADAM2, YTHDC2, ENDOV, TSR1, GGCT, TRIM42, TMCO4, ZFR2, FAM135A, ETFBKMT, ACAT1, GALNS, ME1, PUSL1, ATP2B2, HAPLN3, EPS15, ITGAE, SELL, PTPRM, SUCLA2, CAPN11, DERA, NMRK2, AGRN, TEX29, SCN7A, GGTA1, RPUSD4, ZNF492, AGL, GAL3ST2, IFIH1, SLC5A5, ZNF195, GTF2F1, ZAN, TMPRSS4, WDR70, CAPN13, SFTPA1, ZNF343, ABHD12B, UBE2Q2, PLK5, PIWIL3, RAD21, BEGAIN, PAPLN, CALHM6, COLQ, TPTE, UPRT, BLNK, ZNF98, MSR1, RNASE9, CENPE, RHBG, ERBB3, BTN3A2, DZANK1, TRIM4, TMEM106C, XRCC4, CFAP44, TNK1, COBLL1, GCN1, AHCTF1, CYP2D6, C6, PNCK, CLEC4M, LRWD1, RPSA, IQGAP3, SLC8A1, RNF32, PPIG, PYCR1, ARV1, OTOP1, MUSTN1, CRISP3, CAPN9, LRRC69, MROH2A, SLC39A9, GUCY1B1, MGST3, FAM3B, MAPK12, CFHR3, SORBS1, GLCCI1, AFG3L2, LAIR1, LAPTM4B, ZNF793, IYD, NRAP, AVPI1, MYEF2, SELENBP1, PRB4, CARD11, ECE2, KCNIP1, SPEG, P2RX2, ABCB7, SPATA4, ERGIC3, TK2, TRIM64B, CES5A, CDKL2, KRT73, ANKRD23, GRIP2, CEACAM21, RC3H2, TBC1D31, PRPH, ZNF484, GABPB1, MST1, HHLA1, GREB1, FCGR2A, RPS10, ANKRD36, RYR1, MPP2, PATE4
Column: 41525_2018_75_MOESM1_ESM.xlsx-S6Table-Unnamed_18
Caption: cohort of 36 individuals with autism born between 1985 and 1994 (Fig. 1 and **S1 Fig**)  Supplementary Tables

Genes (706): ALDH2, ZFTRAF1, AGL, TNR, ARPC5L, ALDH5A1, ANXA7, PPRC1, SVIL, P2RX5, TSC2, MFF, LPL, CDAN1, ASB6, SDHA, EIF2B2, CUL7, POU2F2, DTX4, MECP2, EHMT2, IBTK, SCP2, DYNC2I1, GTF2E1, PSMB6, ADGRB2, DNAH10, FSTL4, CNTNAP2, ROCK2, NTHL1, CRIP2, KIF1A, OSBPL1A, KLK6, ALDH1A3, ERC1, CAD, PTN, FBXL5, AKR1A1, NUP153, XPO4, ASPM, PER3, PRKCI, DCHS1, NOP2, CSAD, MOCOS, CNDP2, ACAN, ADAM22, RORC, CD44, NUP188, LRP3, ZZEF1, DENND2B, GXYLT1, TRPM1, PTPRD, FBN2, PTMA, VMP1, RTRAF, CELSR2, DCAF8, RIMS1, PTCH1, TAF1C, JMJD7-PLA2G4B, KMT2E, NSFL1C, ENTPD6, CNN2, ADGRL3, KATNB1, PAM, NFATC3, ANKS1B, TNC, SHANK3, STYXL1, UBR5, TOR1B, SERINC3, ETFA, ATP13A2, SLC50A1, ANKMY2, P2RX7, YPEL1, HIVEP3, ANKFY1, LRCH2, MTCL2, YY1, MAGEF1, PAH, L1CAM, SEMA5A, ICA1, CNOT10, PABPC3, GOLGA3, PIAS2, GATD3, TMEM222, FXR2, DOCK10, AFDN, PTPRC, ARID3B, DNAH3, LAMA1, SYNGAP1, GPC4, DCAF15, TBX21, BSDC1, LARP4B, ST18, WDR26, CAMK2B, TCF25, KIDINS220, DOCK1, SLC6A3, LAPTM4B, RNF115, ACTA2, FAM149A, ZNF638, SEPTIN8, SLC7A5, HARS1, FCRL6, NCOA3, MYO18A, ENTPD3, TBC1D9, FBXO38, FAM8A1, BTBD8, MAP2, CAMKK2, VPS41, SUN2, GPR17, CYB5R3, PRUNE2, KIF1C, TNS3, ATP9B, DNAJB6, THAP8, SMG7, CLK3, SCN3A, PAPSS1, KIF1B, FAM53C, HEATR1, SORBS1, RB1, ITGA5, MXRA7, PKD2, MEGF10, GNA14, AKAP12, GNAL, LARGE1, RYR3, MAP4, SLC12A6, CACNA1E, MC1R, APBB1, ATP8B2, PSMC5, SLTM, HLA-A, KCNK1, LYRM1, ADCK2, MEGF11, NUP214, CELSR1, ACTN1, NIPBL, PCLO, MGAT3, FAT3, GPM6A, NOTCH1, HSPBP1, CRHR2, PNPT1, SLC35E2B, ALG13, ARHGEF17, PAPPA, BLTP1, ENTREP2, BAZ2B, ZNF644, MIB1, P4HTM, GRIK2, PDE1C, OPRM1, CALCOCO1, UGGT2, PRKD2, DEPDC5, NOTCH2, SEC13, BOD1L1, TTC33, LONP1, XIRP1, PRPF6, IGSF3, BCL6, TDRD5, BLOC1S1, TUT4, FSTL1, DPYSL4, JAK2, ETV5, GSK3A, EIF4ENIF1, PPFIA4, LRIG1, PATJ, SLC25A44, LAMA5, RIMS4, ETFB, ZNF133, SHANK2, GRIA1, BYSL, CACNB2, ARL6IP4, TBC1D30, DZANK1, CAPN12, DHPS, ID1, AHR, AMZ2, RNF34, PAPOLA, HTT, FGFR3, CACNA1B, TLE1, DPYSL5, C4B, DGKA, FAN1, COASY, ZNF592, GANAB, CSNK1A1, BRIX1, OXTR, GHITM, SEC16A, ACACA, COPB2, SMG1, BCAR3, ADCY6, TBC1D9B, CAPNS1, PCDH17, CAPN15, ITGB3, LRP5, NDRG1, IMMP2L, HGS, ITPR1, PCCB, MICAL2, PTPRU, CELSR3, SSH1, NDST1, SCN9A, FXYD1, SPTBN1, GET1, PYGB, PPIE, PHF19, GSN, GTPBP1, B4GALT6, PENK, NAV1, MYH9, TRIOBP, TUBG1, COBL, GLI2, ROBO1, PLA2G3, TNRC6C, MSN, TPO, RIF1, RELN, AGRN, TTI2, MORC3, AARS1, ULK2, MRPL3, DGKZ, APPL2, MED15, PSIP1, IGSF9B, FLCN, RPTOR, TENM3, PMPCB, MICAL3, CACNA1G, TXNRD1, BAZ2A, WDR18, CGNL1, SPARC, UBE4A, GORASP1, ZNF32, LRRC41, U2AF2, PLD2, ERBB2, OPA1, PDGFRB, DIAPH3, ZFYVE9, KDM3A, KARS1, SLC1A4, EPS8, TENM4, HAGH, TYRO3, ATP2B3, ADORA3, TEX13B, UNC80, PPP6R1, TTC3, NIT1, GSS, SAMD14, MCU, LRBA, SASH1, KDM2B, SRGAP3, CHD8, XAB2, CSRP2, SIRT2, BAIAP2, HIP1, EGFR, EPHA7, SAP30BP, GJA1, DOCK8, NT5DC3, TPD52, SEMA3A, PAQR6, CDK12, MCCC1, IPCEF1, TENM1, SGSM1, PLD3, ACVR1, DSCAM, CAPN2, TMEM165, PRSS3, TNS1, PUS7L, UNC5A, RNF31, RACK1, PHKA2, PTPRF, LRP1, PKD1, NDUFS2, UNC13A, HIVEP1, CNR2, DPP10, BCLAF1, ZFYVE1, CDYL, SLCO1C1, GPX1, PXK, TRIM39, KLC1, FAM162A, MYLK, ZNF398, TRAK1, PRMT2IP, CLTCL1, LRP2, YIPF5, RANBP17, CYP46A1, ENTREP3, NUMA1, DST, MUC12, IKZF2, PTCH2, CDH8, ARVCF, DHX32, MTMR9, KDM4B, PTPRT, RAE1, KAT6A, GRIP1, FADS2, SNX7, CCDC88C, UBR4, ZMIZ2, REX1BD, CDK5RAP3, KCNH2, KMT2C, NNT, WDR19, DDX39B, SLC4A3, ZC3H7B, SLIT3, RREB1, PGLS, EFHD2, EVL, CHST5, ATXN2L, KDM5A, TRAF3, LARS1, STK25, SYCP1, KIF5C, PACS1, NDRG3, SEPTIN9, CNOT6L, LTBP4, SMARCA2, CEP135, FLNC, FAT1, PCDHA12, TAF1D, FBN1, ZMIZ1, SPTBN4, LMNB2, TTC28, CDC5L, NEURL4, PTPRO, TDO2, MTMR4, SPECC1L, CTNNA1, HELLS, UTRN, POLR1B, BCL2L11, HNF1A, TMEM126B, COL4A5, ANKRD27, SPEG, TECTA, SCAPER, C1orf50, JMY, BRCA2, FOXK2, DDX41, FARP1, AKAP8, SPHK2, TSPAN14, TBX2, CTTNBP2, PKM, LZTS2, ABCD4, EN2, CHD1, PPP2R1B, LYN, RPA2, CTNND1, ANK2, EXOC1, MYH11, KRT1, DSP, NRP2, CD82, SLMAP, ZNF212, KANK1, UNK, ARHGAP17, SPAG16, DHCR24, OCA2, CACNA2D3, SEMA4A, CBLN1, DAAM2, DOCK4, PIKFYVE, SETD5, TMEM177, CIBAR2, MRC2, DYRK1B, PANK4, CAND2, CTBP2, SYNE1, APMAP, USP45, SETBP1, VPS39, MAPK8IP2, ANK1, SEMA6A, CDH13, SRSF7, LRRC40, RPS6KC1, ABCC10, CD79A, GLIS2, RERE, HERC2, PRR14L, CBS, DOT1L, TSR1, MTR, HK1, ZNF626, NUP205, NISCH, SPTBN2, SLC29A4, ZNF445, SCN8A, SNX13, BRINP2, AGO4, ARHGAP5, PITPNM1, DRC4, MYRIP, PITRM1, MARF1, HAPSTR1, MRPL28, DSG1, KIF17, FAM171A1, DMXL2, KIF13A, ADAMTS18, IL13RA1, KANSL1, COL27A1, HMBS, GALNT8, MAPT, VLDLR, SMPD3, STARD7, PAN2, SPTB, RPL23A, KIRREL3, SIN3B, RIT2, IKBKB, MACF1, ABCA7, SNED1, DLC1, ADARB2, MUC3A, LARS2, WWOX, SNCAIP, MCC, ATXN7, SPATS2, RPL14, SRGAP1, DMD, MICAL1, BRD7, PRR5, PPIL2, DDX54, FN1, KBTBD11, EPPK1, BSCL2, ABCA3, FGD6, HYDIN, HSPA13, BABAM1, AGBL4, DCC, GFOD2, STAU1, MEGF8, KDM4A, LRP1B, KCNJ12, SEPTIN6, BAG1, PAK6, OR52M1, MKNK2, SRGAP2, TRRAP, ATP10A, SORBS3, SART1, CLIP1, HLA-DRB1, BCR, NR2C1, ZNF608, VPS72, AHCY, GAN, PDCD6IP, LENG8, PTPN12, COL11A2, WWP2, CCDC90B, OGDHL, EFR3A, CNGB3, MSR1, MYH14, CABP1, ECPAS, HS6ST1, GDAP1L1, PTGER3, NAA15, GP6, BAZ1A, RABGGTA, ZDHHC24, ATG7, RBMS3, CEP290, MAP2K1, GNPTAB, VPS13B, NPTXR, SEMA4D, MBP, ERBB4
Column: 41525_2018_75_MOESM1_ESM.xlsx-S7Table-Gene
Caption: cohort of 36 individuals with autism born between 1985 and 1994 (Fig. 1 and **S1 Fig**)  Supplementary Tables

Genes (71): SOS2, PKD1L2, HLA-DRB5, DHRS4L2, P2RX2, MYH7B, TRIM31, ZNF212, KIF13A, CNTNAP2, CCDC90B, COL9A1, CPXM1, NSUN7, ACTN1, TRAK1, FASTKD1, ST8SIA6, HKDC1, IFT74, TCP11, KIR3DL1, ABHD16B, UGT2B17, AGBL3, ADORA3, KIRREL3, CEACAM7, MFAP5, PDGFRL, LXN, PREX2, OR2T27, FAM209B, OPRK1, IFT122, YPEL1, MICAL1, GANC, HLA-DQB1, MEP1B, GARRE1, DRD4, WDR62, MDP1, MICAL2, MTMR9, LRRFIP2, ADGRF3, RUNX1, ACACA, PEX6, NUDT17, CHD1, CSAD, TPH1, URB1, MACF1, SDCBP2, POLR3C, RFLNB, CCDC7, FHIP2B, MIEF1, MCCC1, UMOD, HRNR, SSTR1, MUC22, RYR1, ARL6IP6
Column: 41525_2018_75_MOESM1_ESM.xlsx-S8Table-Gene
Caption: cohort of 36 individuals with autism born between 1985 and 1994 (Fig. 1 and **S1 Fig**)  Supplementary Tables

Genes (14): ASIC2, SNX29, SACS, SPECC1, ESRRG, TENM2, MAPK4, TMEFF2, SYNPR, LRRC75A, TNIK, ANKRD44, ALCAM, PCLO
Column: 41525_2018_75_MOESM1_ESM.xlsx-S9Table-SYMBOL
Caption: cohort of 36 individuals with autism born between 1985 and 1994 (Fig. 1 and **S1 Fig**)  Supplementary Tables

Paper: PMC6341098
